Source: Rummagene, which extracts columns of genes from supplementary tables. Genes are given as human symbols even where the study used another organism, and not in the table's order.

Genes (10): HIC1, LEF1, NFIA, NFIB, NFIC, NFIX, NFYA, PAX6, PAX9, SOX6
Column: viruses-13-02314.nxml--Unnamed_3
Caption: archetype JCV, these matrices were mainly distributed in regions C and E (Figure 4). **Table 4**  Profiles of TFBSs likely to multiply in the NCCRs of JCVs in the CSF of PML patientsSymbolHIC1NFIANFIBNFICNFIXNFYASOX6LEF1PAX9PAX6

Paper: PMC8620444
